Paper: PMC7825699
Source: Rummagene, which extracts columns of genes from supplementary tables. Genes are given as human symbols even where the study used another organism, and not in the table's order.

Column: biomolecules-11-00072.nxml--Official_Symbol
Caption: information of QuantiTect Primer Assays used for the gene expression analysis is reported in **Table 2**  List of primers used for quantitative real-time PCR (qRT-PCR)NOS2CYBBTGFB1IL6TNFGAPDHNFE2L2HMOX1ACTB
Genes (9): ACTB, CYBB, GAPDH, HMOX1, IL6, NFE2L2, NOS2, TGFB1, TNF
